Paper: PMC3152897 (part 2 of 2)
Gene lists read by software from the paper's tables and supplementary files (Rummagene). Names were converted to human gene symbols, whatever the organism studied; row order is not kept.

Column: 1755-8794-4-59-S1.XLS-module7-Module_7
Caption: My-Inflamome seed set consisted of 4**1**  Additional file 1My-Inflamome network data  Click here for file
Genes (122): AGO4 ARRB1 ATAD2 ATIC BAG1 BCL6 BPIFB3 BRCA1 CACNA1A CCNT1 CDK2 CFTR CITED2 CNTF CREB1 CREBBP CRTC2 CXCL8 DACH1 DHX30 EIF1AD ELF3 EP300 EPAS1 ERAP1 ETV4 EXT2 GATA2 GGA1 GGA2 GSTK1 GTF2B HCLS1 HDAC3 HDAC9 HIF1A HIPK2 HNF4A HTT IFNA1 IFNA2 IFNA5 IFNA8 IFNAR1 IFNAR2 IFNB1 IFNG IFNGR1 IL11 IL6 IL6R IL6ST ING2 IRF3 IRF5 IRF9 JAK1 KAT2B LIF LIFR LIN54 LMO2 MAPK14 MTDH MYBL1 NCOA1 NCOA2 NCOA3 NCOA6 NCOR1 NCOR2 NELFE NMI NR2E3 OGFR OSM PABPC4 POU3F2 PPARG PSMB9 PSME3 PTP4A3 QKI RACK1 RAD50 RARA RBBP7 RPA2 RUNX1 RUNX1T1 SF3A1 SF3B3 SH2D4A SKI SMARCB1 SMARCC2 SNCG SORL1 SORT1 SRCAP SREBF1 SREBF2 STAM2 STAT1 STAT2 STAT5A STAT5B STK16 STRAP TCF12 TCF4 TFAP2A TNFRSF8 TNFSF8 TRIM21 UBE2F USP18 YY1 ZBTB16 ZBTB17 ZBTB6 ZMYND11

Column: 1755-8794-4-59-S1.XLS-module8-Module_8
Caption: My-Inflamome seed set consisted of 4**1**  Additional file 1My-Inflamome network data  Click here for file
Genes (249): ACTR6 ACVR2A AFDN AHSG AKAP13 AKT1 ALYREF ANTKMT ANXA3 APOH APTX ARL3 ASXL1 ATM ATR ATRX BAD BAG6 BAK1 BARD1 BAX BBC3 BCL2 BCL2A1 BCL2L1 BCL2L11 BCL2L2 BHLHE40 BID BMP1 BMP2 BMPR1A BMPR1B BMPR2 BNIP3L BPGM BRCA2 BTBD2 CABLES1 CAMLG CCDC106 CCL18 CD27 CD3D CDC20 CDKN1A CDKN1B CDKN2A CDKN2C CEBPB CEBPZ CENPC CHEK1 CNKSR1 COP1 COX17 CUL7 CUL9 DAB2IP DAPK3 DAXX DEK DNAJB1 DVL2 DYNC1I1 E4F1 EGF EGR1 EIF1B EIF2S2 EPHA1 EPHA3 EPHB3 EPHB6 ERH ETS1 EWSR1 EXOSC8 FBXO11 FOXO1 FTSJ1 FXYD6 GABARAPL2 GH1 GIT1 GRIP1 GRK2 GSK3B GSTM4 GSTP1 GTF2H1 HDAC7 HDAC8 HIPK1 HMGB1 HNRNPUL1 HRAS HSPB1 IER3 ING4 ITCH ITPR1 JMY KAT8 KCNA3 MAD2L1BP MAGEB18 MAP1B MAP1S MAP2K7 MAP3K2 MAP3K5 MAP3K6 MAPK11 MAPKAPK5 MAPT MCL1 MCRS1 MDM2 MDM4 MED1 MED25 MEIS1 MPHOSPH6 MT1A MTOR MXD1 NCOA4 NEDD4 NEK3 NFATC1 NFYA NFYB NMT1 NOL3 NQO1 NR3C1 NR4A1 NRIP1 NUDT10 OGT OTUD5 PAFAH1B3 PAGR1 PAX5 PBK PCDHA4 PEBP4 PHB1 PI4K2B PIAS1 PIAS4 PIN1 PML PMS2 POU1F1 PPA1 PPL PPP1CA PPP1R13B PPP1R13L PPP2CA PPP2R1A PPP2R5B PPP2R5C PRKAR2A PRKCE PRKCZ PRKD2 PRLR PSMD11 PXMP2 RAB4A RAD51 RASGRF1 RASSF1 RBL1 RCHY1 RNF20 RNF40 RPA1 RPS6KA5 RPS6KB1 RPS7 RRM2 RRM2B RYBP S100A4 S100A8 SAT1 SCAMP1 SERPINB9 SERTAD4 SETD7 SFN SH3RF1 SIN3A SIVA1 SLC2A4 SMARCA4 SMARCC1 SNRPN SNURF SOCS3 SORBS2 STK3 STK4 STX5 SULT1E1 SUMO1 SYVN1 TAF6 TCF7L2 TERT THAP8 THRB TK1 TKT TMSB4X TOE1 TOPBP1 TOPORS TP53 TP53BP1 TP53BP2 TP63 TP73 TSG101 TUBB1 UBE2A UBE2I UBE3A USP11 USP39 USP7 VRK1 WDR33 WDR48 WWOX XPA XRCC1 YAP1 YWHAB YWHAG YWHAH YWHAZ ZCCHC10 ZNF24 ZNF385A

Column: 1755-8794-4-59-S1.XLS-module9-Module_9
Caption: My-Inflamome seed set consisted of 4**1**  Additional file 1My-Inflamome network data  Click here for file
Genes (13): ARIH2 IL13 IL13RA1 IL15 IL2 IL2RA IL2RB IL2RG IL4 IL4R IL7 IL7R JAK3

Column: 1755-8794-4-59-S1.XLS-module10-Module_10
Caption: My-Inflamome seed set consisted of 4**1**  Additional file 1My-Inflamome network data  Click here for file
Genes (469): AASDHPPT AATF ABLIM1 ACTG1 ACTN4 ADCYAP1R1 AFF4 AFG3L2 AGO3 AIF1L AIFM1 AKAP8L ANKHD1 ANKRD17 ANKRD28 ANP32A APEX2 APIP ARRB2 ATAD3A ATF4 ATG16L1 ATP1A1 ATP2A1 ATP2A2 ATP5F1A ATP5F1D ATRIP AURKA AZI2 BAG2 BAG5 BAHD1 BANP BASP1 BCL10 BTRC BYSL C1QBP CAD CALCOCO2 CALM3 CANX CAPZA1 CARD11 CARD19 CCAR1 CCAR2 CCDC33 CCDC50 CCT2 CCT3 CCT4 CCT5 CCT6A CCT7 CCT8 CD69 CDC37 CDCA3 CDIPT CDK5RAP3 CFL2 CHMP2B CHUK CKB CLTC CNBP CNOT9 CNTN2 COMMD1 COMMD10 COMMD2 COMMD3 COMMD4 COMMD5 COMMD6 COMMD7 COMMD8 COMMD9 COPA COPB1 COPS5 CORO1C CPVL CRHR1 CRY1 CSNK1A1 DAP3 DBN1 DBT DCAF7 DDB1 DDOST DDX21 DDX3X DDX5 DHX9 DLGAP5 DNAAF10 DNAJA1 DNAJB4 DNAJC7 DSP DTNB E2F1 ECPAS EDA EDAR EEF1A2 EFTUD2 ELOA2 ELP1 ELP3 EMC2 ENKD1 ENO1 EPB41 EPPK1 EPRS1 ERLEC1 ESYT1 EXOSC10 F7 FAM107A FAM120B FASN FATE1 FAU FBF1 FBXO28 FBXW11 FKBP5 FXR2 GAPDH GART GCN1 GEMIN4 GLG1 GLUD1 GNAI2 GNAI3 GNB1 GNB4 GNG12 GOLGA3 GORASP2 GPS1 H1-2 H2AC8 H2BC3 H3-4 HADHA HADHB HAX1 HEATR6 HINFP HNRNPA1 HNRNPA3 HNRNPH1 HNRNPM HNRNPU HOXB7 HSP90AA1 HSP90AB1 HSPA1L HSPA2 HSPA4 HSPA5 HSPA6 HSPA8 HSPA9 HSPH1 IARS1 IFT54 IKBKB IKBKG IKZF4 ILF2 IPO5 IPO7 IPO8 IQGAP1 IQGAP2 IRF4 IRF7 IRS4 ITPK1 KANSL1 KCTD12 KIAA0408 KIF14 KPNA1 KPNA3 KRT10 KRT18 KRT33B LARS1 LDHB LGALS2 LGALS3BP LGALS7 LIMA1 LLGL1 LNX1 LTA LTBR LYZ LZTS2 MALT1 MAP2K5 MAP3K1 MAP3K14 MAP3K3 MAP3K7 MAP3K8 MAP4K2 MARK2 MARK3 MATR3 MCM5 MED19 MEN1 MON2 MPRIP MYBBP1A MYH10 MYH9 MYL12A MYL6 MYL6B MYL9 MYLK2 MYO18A MYO1A MYO1B MYO1C MYO1D MYO6 NAP1L1 NECAP2 NFATC2 NFKB1 NFKB2 NFKBIA NFKBIB NFKBIE NIF3L1 NLK NONO NOP2 NT5DC2 NUCLEOLIN NUDT18 OPTN PAPOLA PARP1 PDCD11 PDRG1 PFDN4 PFDN6 PFKL PHGDH PIH1D1 PLA2G4A PLOD1 POLRMT POM121 PPP1CB PPP1CC PPP1R12A PPP1R9B PPP6R1 PPP6R2 PPP6R3 PRKAB1 PRKACA PRKCQ PRKDC PSMD13 PSMF1 PYCR2 PYGM RAD23A RAI14 RAP1B RARS1 RCN2 REL RELA RELB RFX3 RGS14 RHEB RHEBL1 RIBC2 RIPK1 RIPK2 RIPK3 RPAP3 RPL10 RPL10A RPL10L RPL11 RPL13 RPL14 RPL15 RPL18 RPL23 RPL24 RPL27 RPL27A RPL3 RPL30 RPL35 RPL37A RPL38 RPL4 RPL5 RPL6 RPL7 RPL7A RPL9 RPLP0 RPLP2 RPS10 RPS11 RPS12 RPS13 RPS14 RPS15A RPS16 RPS17 RPS18 RPS20 RPS23 RPS24 RPS27 RPS27A RPS27L RPS3 RPS3A RPS4X RPS5 RPS6 RPS8 RRP12 RSL1D1 RUVBL1 RUVBL2 RWDD3 S100A7 S100P SCIN SCO2 SCRIB SEC16A SEC61A1 SERPINB3 SETD5 SFPQ SKIC8 SKP1 SLC1A3 SLC1A5 SLC25A3 SLC25A4 SLC25A5 SLC25A6 SNRPF SOX30 SPAG9 SPECC1L SPG21 SPRR3 SPRY2 SPTAN1 SPTBN1 SQSTM1 SSR4 ST13 STAU1 STUB1 SUGT1 TAB1 TAB2 TANK TBCD TBK1 TCEA2 TCEANC TCP1 TELO2 TFG TGM2 THAP7 TIFA TIMM50 TMOD3 TNF TNFRSF19 TNFRSF1A TNFRSF1B TNIP1 TNIP2 TPM1 TPX2 TRADD TRAF1 TRAF2 TRAF3 TRAF7 TRAP1 TRIM31 TRIM38 TRPC4AP TRPM6 TRPM7 TRPT1 TSR1 TUBA1A TUBA1C TUBA3C TUBA4B TUBA8 TUBB TUBB2B TUBB3 TUBB6 TUBB8 TXLNA UACA UBA52 UBC UBE2G2 UBE2L6 UBE2Z UBL4A UBR5 UBXN11 USF1 USO1 USP1 USP2 USP45 UTP20 UXT VBP1 VIM VIPR1 VPS25 VRK2 WDR37 XPNPEP3 XPOT XRCC5 YBX1 YBX3 YJU2B YWHAE ZBP1 ZBTB25 ZBTB43 ZC3H12A ZFAND6 ZIC2 ZNF205 ZNF646 ZNG1B

Column: 1755-8794-4-59-S1.XLS-module11-Module_11
Caption: My-Inflamome seed set consisted of 4**1**  Additional file 1My-Inflamome network data  Click here for file
Genes (5): COL7A1 FBXL2 MIA3 SHKBP1 ZC3H7A

Column: 1755-8794-4-59-S1.XLS-module12-Module_12
Caption: My-Inflamome seed set consisted of 4**1**  Additional file 1My-Inflamome network data  Click here for file
Genes (6): CSE1L DISC1 ESR2 PHLPP1 PPP5C USP49

Column: 1755-8794-4-59-S1.XLS-module13-Module_13
Caption: My-Inflamome seed set consisted of 4**1**  Additional file 1My-Inflamome network data  Click here for file
Genes (37): ACTB ARL6IP5 CCL1 CCL11 CCL13 CCL14 CCL15 CCL16 CCL2 CCL3 CCL4L2 CCL5 CCL7 CCL8 CCR1 CCR10 CCR2 CCR3 CCR4 CCR5 CD14 CD4 CD74 CREB3 CXCL12 CXCR3 CXCR4 CXCR5 DPP4 DPP8 HLA-DPA1 IL16 NSMAF PLP2 PRAF2 TLR2 VASP

Column: 1755-8794-4-59-S1.XLS-module14-Module_14
Caption: My-Inflamome seed set consisted of 4**1**  Additional file 1My-Inflamome network data  Click here for file
Genes (61): ANK3 APLP1 ATF7IP ATXN7L2 BRD7 BTBD10 CASP2 CCSER2 CEP126 COPS6 CRADD DAP EEF1G EFEMP2 EIF4A2 FEZ1 GPRASP1 HCRT HLA-DQA1 HLA-DQB1 KAT5 LAMA1 LAMA2 LAMA3 LAMA4 LAMA5 LAMB1 LAMB2 LAMC1 LAMC2 LAMC3 LAMTOR5 LRIF1 MADD MAF1 MDFI MED31 MMP2 MUC7 PFN2 PIDD1 PTN PTPRN PTPRS RAB35 RABIF RIF1 SETDB1 SMAD2 SMAD3 SNAPIN SUMO2 TLE1 TRAF3IP2 TUBB2A UBR1 UNC119 UTP14A VOPP1 VPS13D WASHC3

Column: 1755-8794-4-59-S1.XLS-module15-Module_15
Caption: My-Inflamome seed set consisted of 4**1**  Additional file 1My-Inflamome network data  Click here for file
Genes (107): ABCA6 ACVRL1 ALB ANGPTL3 APOA1 APOC1 APOC3 APP ATF3 ATG5 BEX3 BORA C1QA C1QC CASP1 CCDC17 CCDC85B CCN2 CD79A CDH1 CFH CHGB CLEC4G CLU CNMD CP CTSK CTSL DNTT DPPA2 FAM169A FGA FGF1 FGF19 FGF2 FGF4 FGF5 FGF7 FGFR1 FGFR3 FGFR4 FN1 GPSM3 GTF3C1 HBZ HNRNPL ICAM1 ICAM3 IL1A ITGA5 ITGAL ITGAV ITGB8 KRT1 KRT16 KRT8 KRT9 LCAT LRSAM1 MACF1 MAGEH1 MOAP1 MOCOS NDUFS6 NGF NGFR NLRC4 NLRP1 NOD2 ORM1 PDE4B POLA2 PTPN5 QDPR RFLNB RNF130 ROBO3 RPL8 RRP1B SACK1C SAFB2 SALL2 SCGB1A1 SERPINE1 SERTAD3 SETX SLC27A6 SMG7 SMPDL3A SPEF2 TBP TF TGFB1 TGFB3 TGFBR1 TGFBR2 TGFBR3 TNFRSF10C TNFRSF21 TOMM20 TSC1 TTR TXNDC2 UBQLN4 VHL VTN ZHX1

Column: 1755-8794-4-59-S1.XLS-module16-Module_16
Caption: My-Inflamome seed set consisted of 4**1**  Additional file 1My-Inflamome network data  Click here for file
Genes (452): ABCB1 ABL1 ABL2 ACP5 ACTN1 ADAM15 ADAM17 ADAM9 ALCAM ALK ALOX12 ANGPT1 ANGPT2 ANK2 ANKS1A ANKS1B ANXA1 APBA3 APBB1 APBB2 APBB3 APCS APPBP2 APPL1 AR ARAP1 AREG ARHGAP24 ARHGAP9 ARHGEF12 ARHGEF6 ARHGEF7 ARID3A ARPC1B ARPC3 ARPC4 ATN1 ATP1B1 ATP5F1B ATP6V0C ATXN1 ATXN2 BAIAP2L1 BCAR1 BCAR3 BCL3 BECN1 BLK BLNK BMX BTC BTK CACNB3 CACNB4 CALM1 CAMK2A CARD14 CASP10 CASP8 CASP8AP2 CASR CAV1 CAV2 CAVIN2 CAVIN3 CBL CBLB CCNB2 CD2 CD22 CD247 CD2AP CD2BP2 CD3E CD59 CD63 CD93 CDC42 CDCP1 CDH2 CDH5 CELSR2 CFLAR CHN1 CHN2 CISH CKAP4 CLEC4C CLNK CLTA CLTCL1 CMTM8 CNTFR COIL COPS3 CRK CRKL CRMP1 CSK CTNNA1 CTNNB1 CTNND1 CUL3 CYTH1 DAAM1 DAB1 DAPK1 DAPP1 DCTN4 DLG1 DLG2 DMBT1 DMD DMWD DNAJA3 DNMBP DOCK4 DOK1 DOK2 DOK4 DOK5 DOK6 DRD2 DRD3 DUSP7 EDA2R EEF1A1 EFNA1 EFNB1 EGFR EIF2B3 EMILIN1 EPHA2 EPHB4 EPOR EPS15 EPS8 EPS8L1 EPS8L2 EPS8L3 ERBB2 ERBB3 ERBB4 ERG28 ESR1 EXOSC4 FADD FAM131C FAS FASLG FASTKD4 FCER1G FCGR1A FCGR2B FER FES FGR FHL2 FLNA FLOT1 FLOT2 FLT1 FLT4 FLYWCH1 FXN FYB1 FYN G3BP1 GAB1 GAB2 GAP43 GAS7 GFI1B GHR GIGYF2 GP6 GRAP2 GRB10 GRB14 GRB2 GRB7 GRIN2B GTF2I GULP1 H1-4 HCK HGF HGFAC HOXC10 IBTK ICAM2 ID1 ID3 IGF1 IGF1R INPP5D INS INSR IRS1 IRS2 ITGA1 ITGA2 ITGA2B ITGA3 ITGA4 ITGA6 ITGB1 ITGB1BP1 ITGB2 ITGB3 ITGB4 ITGB5 ITGB7 ITK ITSN2 JAG2 JAK2 KALRN KCNJ2 KDR KHDRBS1 KIDINS220 KIT KLF6 KRT14 KRT17 KRT5 KRT6A KRTAP4-12 LAT LCK LCP2 LDLR LEPR LRP2 LRRCC1 LYN MACC1 MAD2L1 MAD2L2 MAP2K1 MAP2K4 MAP4K1 MAPK1 MAPK3 MAPK8IP1 MAPK8IP2 MATK MBD4 MED28 MET MIA MMP9 MPP4 MPZL1 MST1 MST1R MTNR1A MTNR1B MYO15A MYOZ1 NCF1 NCK1 NCK2 NCKIPSD NGF NHERF1 NHERF2 NOTCH3 NPHP1 NRG1 NRP1 NSF NTRK1 NUMB NUMBL OBSCN ODF2L OSTF1 OTUD1 OTUD7B PACSIN3 PAK2 PARD3 PCSK9 PDCD6 PDGFA PDGFB PDGFRA PDGFRB PDIA3 PDPK1 PEX19 PGF PHF10 PHLDA3 PIK3C2A PIK3C2B PIK3R1 PIK3R2 PIK3R3 PILRA PKP2 PKP4 PLAU PLAUR PLCG1 PLCG2 PLEC PLSCR1 POU2AF1 POU3F3 PRKACB PRKCD PRR5 PSAP PSEN1 PSEN2 PSTPIP1 PTEN PTGS2 PTK2 PTK2B PTK6 PTPN1 PTPN11 PTPN12 PTPN2 PTPN22 PTPN3 PTPN6 PTPN9 PTPRB PTPRC PTPRE PTPRG PTPRH PTPRJ PTPRK PTPRM PTPRO PTPRR PTPRZ1 PXN RABGAP1 RABGEF1 RADIL RANBP9 RASA1 RASA4 RBM48 RGS12 RHOA RIMBP3C RIN1 RIN2 RPS29 S100A9 SAMSN1 SCP2 SEC13 SGSM2 SH2B1 SH2B2 SH2B3 SH2D1A SH2D1B SH2D2A SH2D5 SH3BGRL SH3BGRL3 SH3BP2 SH3BP5 SH3GL2 SH3GL3 SH3GLB1 SH3KBP1 SH3PXD2A SH3PXD2B SH3RF2 SH3RF3 SHC1 SHC2 SHC3 SKAP2 SLA SLA2 SLAMF1 SLC23A3 SLC3A2 SLC5A1 SLX4 SMAD9 SNX1 SNX18 SNX33 SNX9 SOCS1 SORBS1 SORBS3 SP100 SPAG5 SPHK2 SPTA1 SRC SRGAP1 SRGAP2 SRGAP3 STAT3 SUN2 SUPT6H SURF2 SYK TEC TEK TFCP2 TGFA TIE1 TJP1 TJP3 TLN1 TLN2 TLR3 TNFRSF10A TNFRSF10B TNFSF10 TNIK TNK2 TNS2 TNS3 TNS4 TRIM29 TRIP10 TRIP13 TTN TXK TYK2 VAV1 VAV2 VAV3 VEGFA VEGFC VEGFD WAS WBP4 WIPF1 XRCC4 YES1 ZAP70 ZBTB22 ZNF212 ZNF655

Column: 1755-8794-4-59-S1.XLS-module18-Module_18
Caption: My-Inflamome seed set consisted of 4**1**  Additional file 1My-Inflamome network data  Click here for file
Genes (7): CSF2 CSF2RA CSF2RB CSF3R IL3 IL5 IL5RA

Column: 1755-8794-4-59-S1.XLS-module19-Module_19
Caption: My-Inflamome seed set consisted of 4**1**  Additional file 1My-Inflamome network data  Click here for file
Genes (5): ARHGEF1 FBN1 GBF1 GNA13 RHOB

Column: 1755-8794-4-59-S1.XLS-module21-Module_21
Caption: My-Inflamome seed set consisted of 4**1**  Additional file 1My-Inflamome network data  Click here for file
Genes (5): MRAS PLXNB1 RND1 RND3 SEMA4A

Column: 1755-8794-4-59.nxml--Protein
Caption: My-Inflamome seed set consisted of 4**1**  Top-10 high-traffic proteins in My-InflamomeMYCIKBKETRAF6TP53EGFRTRAF2MAP3K3IKBKGGRB2UBC
Genes (10): EGFR GRB2 IKBKE IKBKG MAP3K3 MYC TP53 TRAF2 TRAF6 UBC

Column: 1755-8794-4-59-S2.XLS-Module1-PTPRF
Caption: associations observed. Details of module composition and functional descriptions are available in Additional file **2**  Additional file 2Functional modular characterization of My-Inflamome  Click here for file
Genes (10): ADAMTS13 F8 GP1BA LRP1 SKIL SMURF2 TRAF4 USP3 VWF ZNF512B

Column: 1755-8794-4-59-S2.XLS-Module2-PRKCA
Genes (18): AKAP5 BRAF CDC25A CDC25B EIF2S1 FHOD1 GIPC1 HNRNPC KRAS MAPK8 PATJ RAC1 RAF1 RALBP1 RASSF2 RICTOR RPS6KA2 TRIM41

Column: 1755-8794-4-59-S2.XLS-Module3-XPO1
Genes (49): ANXA5 AURKB BIRC5 CDCA8 CDK4 CEP43 CTTNBP2 CTTNBP2NL DOCK5 EEF2 HSPD1 INCENP MCM3 MOB4 PARK7 PDCD10 PKN2 PLEKHA1 PLEKHA2 PPP2CB PPP2R1B PPP2R2A PPP2R2B PPP2R2C PPP2R2D PPP2R5A PPP2R5D PPP2R5E PRDX1 PRDX2 PTPN13 RAB11A RAB18 RAB7A RALA SGO2 SIK2 SIKE1 STK24 STK25 STRIP1 STRN STRN3 STRN4 TNIP3 TRAF3IP3 USF2 USP53 ZRANB1

Column: 1755-8794-4-59-S2.XLS-Module4-CCDC59
Genes (127): AKT2 AKT3 AMFR APAF1 ASCC2 ASPSCR1 ATXN10 ATXN3 AUP1 AVEN BIRC2 BIRC7 CARD8 CASP3 CASP6 CASP7 CASP9 CHD3 CHEK2 CHM CNIH4 CSNK2A1 CSNK2B CUL1 CUL2 CYCS DCD DEDD DERL1 DIABLO DPM1 DYNLL2 EIF2AK3 EIF3E EIF3I FAF1 FAF2 FANCC GCLM GDI2 GET4 HLA-B HPRT1 HSP90B1 HSPA1B HSPBP1 HTRA2 ILK JUP KBTBD7 KHK KLHL22 LHPP LTB MAGEA11 MAGED1 MAPK13 MCC MCRIP2 MICOS13 MRM3 NCLN NDRG1 NMT2 NOD1 NPLOC4 NSFL1C NTAQ1 NUCB1 NUCB2 OS9 P4HB PCED1A PER2 PFDN2 PIK3CD PJA2 PLAA PON2 PPM1B PRMT1 PSMA3 PSPH RALY RANBP3 SEC11A SEL1L SIRT3 SLC25A10 SLC25A22 SNIP1 SPCS2 SRPRB TARDBP TFE3 TNFRSF11A TNFRSF13B TNFRSF14 TNFRSF17 TNFRSF6B TNFSF13 TNFSF13B TNFSF14 TNPO2 TRAF5 UBE2J1 UBE2K UBE2W UBE4B UBR2 UBR4 UBXN1 UBXN10 UBXN4 UBXN6 UBXN7 UBXN8 UFD1 USP13 USP22 VCP VCPIP1 WDR26 WNK3 WRAP73 WRN XIAP

Column: 1755-8794-4-59-S2.XLS-Module5-BIRC3
Genes (418): AARS1 ACAT2 ACLY ACOT13 ACP1 ACTR2 ACTR3 ADSS2 AHCY AHCYL2 AIMP1 AIMP2 AK2 AKR1B1 ANXA2 AP1S1 APEX1 APRT ARPC2 ASNS ASXL2 ATP5PB ATP5PO BCAP31 BPNT1 BRI3BP BTF3 BUB3 CACYBP CALR CAMK2D CAPZB CARHSP1 CBR1 CCL20 CD40 CD40LG CD44 CD81 CD9 CEP192 CISD2 CKMT1A CLIC1 CNP CNPY2 COPS2 COTL1 COX4I1 CPSF6 CRYZ CS CSDE1 CSTF3 CTPS1 CYB5A CYB5B CYLD CYRIB DAD1 DARS1 DCPH1 DCTN2 DCXR DDT DLD DLST DNAJB12 DSTN DSTYK DUSP29 ECHS1 EEF1B2 EEF1D EIF1AX EIF2S3 EIF3A EIF3D EIF3F EIF3J EIF3K EIF3M EIF4E EIF4E2 EIF4G1 EIF4H EIF5 ELOC EMC3 ERLIN1 ERP29 ERP44 ESD ETF1 ETFA ETFB EZR FAAP24 FABP5 FH FHL1 FLNB FSCN1 GANAB GLO1 GLOD4 GLRX3 GMFB GMPS GNB2 GRWD1 GSPT1 GSTM3 GSTO1 GXYLT1 HADH HARS1 HMGB2 HMGB3 HMGCS1 HNRNPDL HSDL2 HSPA4L HSPE1 HYOU1 IER3IP1 IGF2BP1 IGF2R IKBKE IL1B IL1R1 IL1RAP IL1RN IL33R IMPDH2 IRAK1 IRAK2 IRAK3 IRAK4 ISYNA1 KARS1 KATNA1 KCNQ1 KHSRP KIF11 KIF5B KRR1 KTN1 LAGE3 LAPTM5 LRPPRC LRRC59 LSM12 LTA4H LY96 LYPLA1 MANF MAPRE1 MARCKS MAT2A MAVS MCM2 MCM6 MEDAG MIA2 MIF MIX23 MLEC MME MOB1A MRPL12 MRPL13 MRPL14 MRPS14 MRTO4 MSN MT-CO2 MTHFD1 MTPN MYCBP MYD88 MYDGF MZT2B NAA10 NAA15 NAA50 NAPA NARS1 NASP NAXE NCBP2 NCDN NEDD8 NHP2 NPEPPS NPM1 NTMT1 NUDC NUDT11 NUDT21 NUDT5 NUP155 OBI1 OGA OR10J1 OTUB1 PA2G4 PABPC1 PAFAH1B2 PAICS PAK1 PCBP1 PCMT1 PCNA PDCD5 PDCD6IP PDHB PDIA4 PDIA6 PDXK PELI1 PELI2 PELI3 PFAS PFDN1 PFKP PGD PGRMC1 PGRMC2 PHB2 PHPT1 PITPNB PLS3 PNO1 PNPT1 POLR2H PPIB PPM1G PPP4C PRDX5 PREP PRKCSH PRPF19 PRPF40A PRPF8 PRPSAP1 PSMA1 PSMA2 PSMA6 PSMB2 PSMB3 PSMB4 PSMB6 PSMC1 PSMC2 PSMC4 PSMC5 PSMC6 PSMD1 PSMD12 PSMD14 PSMD2 PSMD3 PSMD6 PSMD7 PSMD8 PSME2 PTGES3 PTRH2 PYGL RAB10 RAB14 RAB21 RAB5A RAB5C RANBP1 RANGAP1 RAP1A RBBP4 RBM8A RCC1 RCC2 RDX RESF1 REXO2 RFC5 RHOC RHPN2 RIDA RIGI RNF11 RNF126 ROCK2 RPA3 RPL18A RPL22 RPL23A RPL31 RPL32 RPL35A RPL36 RPS19 RPS9 RRM1 RTN4 S100A11 SAE1 SAR1A SBDS SCYL3 SDCCAG8 SDHA SDHB SEC22B SEC23B SEPHS1 SERBP1 SET SF3B1 SF3B6 SFXN1 SGK1 SGTA SHMT2 SIRT6 SLC16A1 SLC30A7 SLC39A7 SLIRP SLK SND1 SNRPB2 SNU13 SNX3 SOD2 SPATA2 SPATA2L SPHK1 SPOP SRM SSB SSR1 ST13 STAP2 STIP1 SYNCRIP TAB3 TAGLN2 TALDO1 TARS1 TARS3 TAX1BP1 TBCA TBKBP1 TBR1 TFAM TFRC THOP1 THRAP3 TICAM1 TICAM2 TIRAP TJP2 TLR4 TLR5 TMBIM6 TMED10 TMED9 TMEM109 TNFAIP3 TNFRSF10D TOMM34 TPD52 TPD52L2 TPM3 TPR TPT1 TRAF6 TRAFD1 TRIM28 TRMT112 TSN TSNAX TTLL12 TUFM TWF1 TXN UBA2 UBE2D1 UBE2D2 UBE2D3 UBE2D4 UBE2E1 UBE2K UBE2L3 UBE2M UBE2N UBE2V1 UBE2V2 UCHL1 UEVLD UGGT1 UQCC2 USP15 USP5 VAMP3 VARS1 VDAC1 VDAC2 VMA21 VPS35 VTA1 WASL WDR1 XPO5 YARS1 ZC3H15 ZNF675

Column: 1755-8794-4-59-S2.XLS-Module7-CFTR
Genes (121): AGO4 ARRB1 ATAD2 ATIC BAG1 BCL6 BPIFB3 BRCA1 CACNA1A CCNT1 CDK2 CITED2 CNTF CREB1 CREBBP CRTC2 CXCL8 DACH1 DHX30 EIF1AD ELF3 EP300 EPAS1 ERAP1 ETV4 EXT2 GATA2 GGA1 GGA2 GSTK1 GTF2B HCLS1 HDAC3 HDAC9 HIF1A HIPK2 HNF4A HTT IFNA1 IFNA2 IFNA5 IFNA8 IFNAR1 IFNAR2 IFNB1 IFNG IFNGR1 IL11 IL6 IL6R IL6ST ING2 IRF3 IRF5 IRF9 JAK1 KAT2B LIF LIFR LIN54 LMO2 MAPK14 MTDH MYBL1 NCOA1 NCOA2 NCOA3 NCOA6 NCOR1 NCOR2 NELFE NMI NR2E3 OGFR OSM PABPC4 POU3F2 PPARG PSMB9 PSME3 PTP4A3 QKI RACK1 RAD50 RARA RBBP7 RPA2 RUNX1 RUNX1T1 SF3A1 SF3B3 SH2D4A SKI SMARCB1 SMARCC2 SNCG SORL1 SORT1 SRCAP SREBF1 SREBF2 STAM2 STAT1 STAT2 STAT5A STAT5B STK16 STRAP TCF12 TCF4 TFAP2A TNFRSF8 TNFSF8 TRIM21 UBE2F USP18 YY1 ZBTB16 ZBTB17 ZBTB6 ZMYND11

Column: 1755-8794-4-59-S2.XLS-Module8-YWHAZ
Genes (248): ACTR6 ACVR2A AFDN AHSG AKAP13 AKT1 ALYREF ANTKMT ANXA3 APOH APTX ARL3 ASXL1 ATM ATR ATRX BAD BAG6 BAK1 BARD1 BAX BBC3 BCL2 BCL2A1 BCL2L1 BCL2L11 BCL2L2 BHLHE40 BID BMP1 BMP2 BMPR1A BMPR1B BMPR2 BNIP3L BPGM BRCA2 BTBD2 CABLES1 CAMLG CCDC106 CCL18 CD27 CD3D CDC20 CDKN1A CDKN1B CDKN2A CDKN2C CEBPB CEBPZ CENPC CHEK1 CNKSR1 COP1 COX17 CUL7 CUL9 DAB2IP DAPK3 DAXX DEK DNAJB1 DVL2 DYNC1I1 E4F1 EGF EGR1 EIF1B EIF2S2 EPHA1 EPHA3 EPHB3 EPHB6 ERH ETS1 EWSR1 EXOSC8 FBXO11 FOXO1 FTSJ1 FXYD6 GABARAPL2 GH1 GIT1 GRIP1 GRK2 GSK3B GSTM4 GSTP1 GTF2H1 HDAC7 HDAC8 HIPK1 HMGB1 HNRNPUL1 HRAS HSPB1 IER3 ING4 ITCH ITPR1 JMY KAT8 KCNA3 MAD2L1BP MAGEB18 MAP1B MAP1S MAP2K7 MAP3K2 MAP3K5 MAP3K6 MAPK11 MAPKAPK5 MAPT MCL1 MCRS1 MDM2 MDM4 MED1 MED25 MEIS1 MPHOSPH6 MT1A MTOR MXD1 NCOA4 NEDD4 NEK3 NFATC1 NFYA NFYB NMT1 NOL3 NQO1 NR3C1 NR4A1 NRIP1 NUDT10 OGT OTUD5 PAFAH1B3 PAGR1 PAX5 PBK PCDHA4 PEBP4 PHB1 PI4K2B PIAS1 PIAS4 PIN1 PML PMS2 POU1F1 PPA1 PPL PPP1CA PPP1R13B PPP1R13L PPP2CA PPP2R1A PPP2R5B PPP2R5C PRKAR2A PRKCE PRKCZ PRKD2 PRLR PSMD11 PXMP2 RAB4A RAD51 RASGRF1 RASSF1 RBL1 RCHY1 RNF20 RNF40 RPA1 RPS6KA5 RPS6KB1 RPS7 RRM2 RRM2B RYBP S100A4 S100A8 SAT1 SCAMP1 SERPINB9 SERTAD4 SETD7 SFN SH3RF1 SIN3A SIVA1 SLC2A4 SMARCA4 SMARCC1 SNRPN SNURF SOCS3 SORBS2 STK3 STK4 STX5 SULT1E1 SUMO1 SYVN1 TAF6 TCF7L2 TERT THAP8 THRB TK1 TKT TMSB4X TOE1 TOPBP1 TOPORS TP53 TP53BP1 TP53BP2 TP63 TP73 TSG101 TUBB1 UBE2A UBE2I UBE3A USP11 USP39 USP7 VRK1 WDR33 WDR48 WWOX XPA XRCC1 YAP1 YWHAB YWHAG YWHAH ZCCHC10 ZNF24 ZNF385A

Column: 1755-8794-4-59-S2.XLS-Module9-IL7
Genes (12): ARIH2 IL13 IL13RA1 IL15 IL2 IL2RA IL2RB IL2RG IL4 IL4R IL7R JAK3

Column: 1755-8794-4-59-S2.XLS-Module10-RIPK2
Genes (468): AASDHPPT AATF ABLIM1 ACTG1 ACTN4 ADCYAP1R1 AFF4 AFG3L2 AGO3 AIF1L AIFM1 AKAP8L ANKHD1 ANKRD17 ANKRD28 ANP32A APEX2 APIP ARRB2 ATAD3A ATF4 ATG16L1 ATP1A1 ATP2A1 ATP2A2 ATP5F1A ATP5F1D ATRIP AURKA AZI2 BAG2 BAG5 BAHD1 BANP BASP1 BCL10 BTRC BYSL C1QBP CAD CALCOCO2 CALM3 CANX CAPZA1 CARD11 CARD19 CCAR1 CCAR2 CCDC33 CCDC50 CCT2 CCT3 CCT4 CCT5 CCT6A CCT7 CCT8 CD69 CDC37 CDCA3 CDIPT CDK5RAP3 CFL2 CHMP2B CHUK CKB CLTC CNBP CNOT9 CNTN2 COMMD1 COMMD10 COMMD2 COMMD3 COMMD4 COMMD5 COMMD6 COMMD7 COMMD8 COMMD9 COPA COPB1 COPS5 CORO1C CPVL CRHR1 CRY1 CSNK1A1 DAP3 DBN1 DBT DCAF7 DDB1 DDOST DDX21 DDX3X DDX5 DHX9 DLGAP5 DNAAF10 DNAJA1 DNAJB4 DNAJC7 DSP DTNB E2F1 ECPAS EDA EDAR EEF1A2 EFTUD2 ELOA2 ELP1 ELP3 EMC2 ENKD1 ENO1 EPB41 EPPK1 EPRS1 ERLEC1 ESYT1 EXOSC10 F7 FAM107A FAM120B FASN FATE1 FAU FBF1 FBXO28 FBXW11 FKBP5 FXR2 GAPDH GART GCN1 GEMIN4 GLG1 GLUD1 GNAI2 GNAI3 GNB1 GNB4 GNG12 GOLGA3 GORASP2 GPS1 H1-2 H2AC8 H2BC3 H3-4 HADHA HADHB HAX1 HEATR6 HINFP HNRNPA1 HNRNPA3 HNRNPH1 HNRNPM HNRNPU HOXB7 HSP90AA1 HSP90AB1 HSPA1L HSPA2 HSPA4 HSPA5 HSPA6 HSPA8 HSPA9 HSPH1 IARS1 IFT54 IKBKB IKBKG IKZF4 ILF2 IPO5 IPO7 IPO8 IQGAP1 IQGAP2 IRF4 IRF7 IRS4 ITPK1 KANSL1 KCTD12 KIAA0408 KIF14 KPNA1 KPNA3 KRT10 KRT18 KRT33B LARS1 LDHB LGALS2 LGALS3BP LGALS7 LIMA1 LLGL1 LNX1 LTA LTBR LYZ LZTS2 MALT1 MAP2K5 MAP3K1 MAP3K14 MAP3K3 MAP3K7 MAP3K8 MAP4K2 MARK2 MARK3 MATR3 MCM5 MED19 MEN1 MON2 MPRIP MYBBP1A MYH10 MYH9 MYL12A MYL6 MYL6B MYL9 MYLK2 MYO18A MYO1A MYO1B MYO1C MYO1D MYO6 NAP1L1 NECAP2 NFATC2 NFKB1 NFKB2 NFKBIA NFKBIB NFKBIE NIF3L1 NLK NONO NOP2 NT5DC2 NUCLEOLIN NUDT18 OPTN PAPOLA PARP1 PDCD11 PDRG1 PFDN4 PFDN6 PFKL PHGDH PIH1D1 PLA2G4A PLOD1 POLRMT POM121 PPP1CB PPP1CC PPP1R12A PPP1R9B PPP6R1 PPP6R2 PPP6R3 PRKAB1 PRKACA PRKCQ PRKDC PSMD13 PSMF1 PYCR2 PYGM RAD23A RAI14 RAP1B RARS1 RCN2 REL RELA RELB RFX3 RGS14 RHEB RHEBL1 RIBC2 RIPK1 RIPK3 RPAP3 RPL10 RPL10A RPL10L RPL11 RPL13 RPL14 RPL15 RPL18 RPL23 RPL24 RPL27 RPL27A RPL3 RPL30 RPL35 RPL37A RPL38 RPL4 RPL5 RPL6 RPL7 RPL7A RPL9 RPLP0 RPLP2 RPS10 RPS11 RPS12 RPS13 RPS14 RPS15A RPS16 RPS17 RPS18 RPS20 RPS23 RPS24 RPS27 RPS27A RPS27L RPS3 RPS3A RPS4X RPS5 RPS6 RPS8 RRP12 RSL1D1 RUVBL1 RUVBL2 RWDD3 S100A7 S100P SCIN SCO2 SCRIB SEC16A SEC61A1 SERPINB3 SETD5 SFPQ SKIC8 SKP1 SLC1A3 SLC1A5 SLC25A3 SLC25A4 SLC25A5 SLC25A6 SNRPF SOX30 SPAG9 SPECC1L SPG21 SPRR3 SPRY2 SPTAN1 SPTBN1 SQSTM1 SSR4 ST13 STAU1 STUB1 SUGT1 TAB1 TAB2 TANK TBCD TBK1 TCEA2 TCEANC TCP1 TELO2 TFG TGM2 THAP7 TIFA TIMM50 TMOD3 TNF TNFRSF19 TNFRSF1A TNFRSF1B TNIP1 TNIP2 TPM1 TPX2 TRADD TRAF1 TRAF2 TRAF3 TRAF7 TRAP1 TRIM31 TRIM38 TRPC4AP TRPM6 TRPM7 TRPT1 TSR1 TUBA1A TUBA1C TUBA3C TUBA4B TUBA8 TUBB TUBB2B TUBB3 TUBB6 TUBB8 TXLNA UACA UBA52 UBC UBE2G2 UBE2L6 UBE2Z UBL4A UBR5 UBXN11 USF1 USO1 USP1 USP2 USP45 UTP20 UXT VBP1 VIM VIPR1 VPS25 VRK2 WDR37 XPNPEP3 XPOT XRCC5 YBX1 YBX3 YJU2B YWHAE ZBP1 ZBTB25 ZBTB43 ZC3H12A ZFAND6 ZIC2 ZNF205 ZNF646 ZNG1B

Column: 1755-8794-4-59-S2.XLS-Module12-PPP5C
Genes (5): CSE1L DISC1 ESR2 PHLPP1 USP49

Column: 1755-8794-4-59-S2.XLS-Module13-DPP4
Genes (36): ACTB ARL6IP5 CCL1 CCL11 CCL13 CCL14 CCL15 CCL16 CCL2 CCL3 CCL4L2 CCL5 CCL7 CCL8 CCR1 CCR10 CCR2 CCR3 CCR4 CCR5 CD14 CD4 CD74 CREB3 CXCL12 CXCR3 CXCR4 CXCR5 DPP8 HLA-DPA1 IL16 NSMAF PLP2 PRAF2 TLR2 VASP

Column: 1755-8794-4-59-S2.XLS-Module14-SMAD3
Genes (60): ANK3 APLP1 ATF7IP ATXN7L2 BRD7 BTBD10 CASP2 CCSER2 CEP126 COPS6 CRADD DAP EEF1G EFEMP2 EIF4A2 FEZ1 GPRASP1 HCRT HLA-DQA1 HLA-DQB1 KAT5 LAMA1 LAMA2 LAMA3 LAMA4 LAMA5 LAMB1 LAMB2 LAMC1 LAMC2 LAMC3 LAMTOR5 LRIF1 MADD MAF1 MDFI MED31 MMP2 MUC7 PFN2 PIDD1 PTN PTPRN PTPRS RAB35 RABIF RIF1 SETDB1 SMAD2 SNAPIN SUMO2 TLE1 TRAF3IP2 TUBB2A UBR1 UNC119 UTP14A VOPP1 VPS13D WASHC3

Column: 1755-8794-4-59-S2.XLS-Module15-HNRNPL
Genes (106): ABCA6 ACVRL1 ALB ANGPTL3 APOA1 APOC1 APOC3 APP ATF3 ATG5 BEX3 BORA C1QA C1QC CASP1 CCDC17 CCDC85B CCN2 CD79A CDH1 CFH CHGB CLEC4G CLU CNMD CP CTSK CTSL DNTT DPPA2 FAM169A FGA FGF1 FGF19 FGF2 FGF4 FGF5 FGF7 FGFR1 FGFR3 FGFR4 FN1 GPSM3 GTF3C1 HBZ ICAM1 ICAM3 IL1A ITGA5 ITGAL ITGAV ITGB8 KRT1 KRT16 KRT8 KRT9 LCAT LRSAM1 MACF1 MAGEH1 MOAP1 MOCOS NDUFS6 NGF NGFR NLRC4 NLRP1 NOD2 ORM1 PDE4B POLA2 PTPN5 QDPR RFLNB RNF130 ROBO3 RPL8 RRP1B SACK1C SAFB2 SALL2 SCGB1A1 SERPINE1 SERTAD3 SETX SLC27A6 SMG7 SMPDL3A SPEF2 TBP TF TGFB1 TGFB3 TGFBR1 TGFBR2 TGFBR3 TNFRSF10C TNFRSF21 TOMM20 TSC1 TTR TXNDC2 UBQLN4 VHL VTN ZHX1

Column: 1755-8794-4-59-S2.XLS-Module16-PSTPIP1
Genes (451): ABCB1 ABL1 ABL2 ACP5 ACTN1 ADAM15 ADAM17 ADAM9 ALCAM ALK ALOX12 ANGPT1 ANGPT2 ANK2 ANKS1A ANKS1B ANXA1 APBA3 APBB1 APBB2 APBB3 APCS APPBP2 APPL1 AR ARAP1 AREG ARHGAP24 ARHGAP9 ARHGEF12 ARHGEF6 ARHGEF7 ARID3A ARPC1B ARPC3 ARPC4 ATN1 ATP1B1 ATP5F1B ATP6V0C ATXN1 ATXN2 BAIAP2L1 BCAR1 BCAR3 BCL3 BECN1 BLK BLNK BMX BTC BTK CACNB3 CACNB4 CALM1 CAMK2A CARD14 CASP10 CASP8 CASP8AP2 CASR CAV1 CAV2 CAVIN2 CAVIN3 CBL CBLB CCNB2 CD2 CD22 CD247 CD2AP CD2BP2 CD3E CD59 CD63 CD93 CDC42 CDCP1 CDH2 CDH5 CELSR2 CFLAR CHN1 CHN2 CISH CKAP4 CLEC4C CLNK CLTA CLTCL1 CMTM8 CNTFR COIL COPS3 CRK CRKL CRMP1 CSK CTNNA1 CTNNB1 CTNND1 CUL3 CYTH1 DAAM1 DAB1 DAPK1 DAPP1 DCTN4 DLG1 DLG2 DMBT1 DMD DMWD DNAJA3 DNMBP DOCK4 DOK1 DOK2 DOK4 DOK5 DOK6 DRD2 DRD3 DUSP7 EDA2R EEF1A1 EFNA1 EFNB1 EGFR EIF2B3 EMILIN1 EPHA2 EPHB4 EPOR EPS15 EPS8 EPS8L1 EPS8L2 EPS8L3 ERBB2 ERBB3 ERBB4 ERG28 ESR1 EXOSC4 FADD FAM131C FAS FASLG FASTKD4 FCER1G FCGR1A FCGR2B FER FES FGR FHL2 FLNA FLOT1 FLOT2 FLT1 FLT4 FLYWCH1 FXN FYB1 FYN G3BP1 GAB1 GAB2 GAP43 GAS7 GFI1B GHR GIGYF2 GP6 GRAP2 GRB10 GRB14 GRB2 GRB7 GRIN2B GTF2I GULP1 H1-4 HCK HGF HGFAC HOXC10 IBTK ICAM2 ID1 ID3 IGF1 IGF1R INPP5D INS INSR IRS1 IRS2 ITGA1 ITGA2 ITGA2B ITGA3 ITGA4 ITGA6 ITGB1 ITGB1BP1 ITGB2 ITGB3 ITGB4 ITGB5 ITGB7 ITK ITSN2 JAG2 JAK2 KALRN KCNJ2 KDR KHDRBS1 KIDINS220 KIT KLF6 KRT14 KRT17 KRT5 KRT6A KRTAP4-12 LAT LCK LCP2 LDLR LEPR LRP2 LRRCC1 LYN MACC1 MAD2L1 MAD2L2 MAP2K1 MAP2K4 MAP4K1 MAPK1 MAPK3 MAPK8IP1 MAPK8IP2 MATK MBD4 MED28 MET MIA MMP9 MPP4 MPZL1 MST1 MST1R MTNR1A MTNR1B MYO15A MYOZ1 NCF1 NCK1 NCK2 NCKIPSD NGF NHERF1 NHERF2 NOTCH3 NPHP1 NRG1 NRP1 NSF NTRK1 NUMB NUMBL OBSCN ODF2L OSTF1 OTUD1 OTUD7B PACSIN3 PAK2 PARD3 PCSK9 PDCD6 PDGFA PDGFB PDGFRA PDGFRB PDIA3 PDPK1 PEX19 PGF PHF10 PHLDA3 PIK3C2A PIK3C2B PIK3R1 PIK3R2 PIK3R3 PILRA PKP2 PKP4 PLAU PLAUR PLCG1 PLCG2 PLEC PLSCR1 POU2AF1 POU3F3 PRKACB PRKCD PRR5 PSAP PSEN1 PSEN2 PTEN PTGS2 PTK2 PTK2B PTK6 PTPN1 PTPN11 PTPN12 PTPN2 PTPN22 PTPN3 PTPN6 PTPN9 PTPRB PTPRC PTPRE PTPRG PTPRH PTPRJ PTPRK PTPRM PTPRO PTPRR PTPRZ1 PXN RABGAP1 RABGEF1 RADIL RANBP9 RASA1 RASA4 RBM48 RGS12 RHOA RIMBP3C RIN1 RIN2 RPS29 S100A9 SAMSN1 SCP2 SEC13 SGSM2 SH2B1 SH2B2 SH2B3 SH2D1A SH2D1B SH2D2A SH2D5 SH3BGRL SH3BGRL3 SH3BP2 SH3BP5 SH3GL2 SH3GL3 SH3GLB1 SH3KBP1 SH3PXD2A SH3PXD2B SH3RF2 SH3RF3 SHC1 SHC2 SHC3 SKAP2 SLA SLA2 SLAMF1 SLC23A3 SLC3A2 SLC5A1 SLX4 SMAD9 SNX1 SNX18 SNX33 SNX9 SOCS1 SORBS1 SORBS3 SP100 SPAG5 SPHK2 SPTA1 SRC SRGAP1 SRGAP2 SRGAP3 STAT3 SUN2 SUPT6H SURF2 SYK TEC TEK TFCP2 TGFA TIE1 TJP1 TJP3 TLN1 TLN2 TLR3 TNFRSF10A TNFRSF10B TNFSF10 TNIK TNK2 TNS2 TNS3 TNS4 TRIM29 TRIP10 TRIP13 TTN TXK TYK2 VAV1 VAV2 VAV3 VEGFA VEGFC VEGFD WAS WBP4 WIPF1 XRCC4 YES1 ZAP70 ZBTB22 ZNF212 ZNF655

Column: 1755-8794-4-59-S2.XLS-Module18-CSF3R
Genes (6): CSF2 CSF2RA CSF2RB IL3 IL5 IL5RA
